Paper: PMC2805865
Gene lists read by software from the paper's tables and supplementary files (Rummagene). Names were converted to human gene symbols, whatever the organism studied; row order is not kept.

Column: BPA-20-39.nxml--Symbol
Caption: control versus galectin‐1 siRNA ratio or in the scramble siRNA versus galectin‐1 siRNA ratio (**Table 1**)  Genes involved in integrin trafficking and export whose expression is modified following galectin‐1 small interfering RNA (siRNA) treatmentCOPACOPGAKT3PKCεSEC24DSEC24ASEC31L1RAB5A
Genes (7): AKT3, COPA, COPG1, RAB5A, SEC24A, SEC24D, SEC31A
